Source: Rummagene, which extracts columns of genes from supplementary tables. Genes are given as human symbols even where the study used another organism, and not in the table's order.

Genes (7): MAPK1, MMP9, NFKB1, NFKBIA, PIK3CA, PTGS2, TNF
Column: jir-14-1455.nxml--Targets
Caption: **Table 3**  Molecular Docking ResultsMMP9TNFMAPK1NFKBIAPIK3CANFKB1PTGS2

Paper: PMC8055291
